Paper: PMC12224990
Gene lists read by software from the paper's tables and supplementary files (Rummagene). Names were converted to human gene symbols, whatever the organism studied; row order is not kept.

Column: ADVS-12-2417390-s001.pdf-0-Page
Genes (10): RPS16, RPS17, RPS19, RPS21, RPS23, RPS24, RPS25, RPS26, RPS27, RPS29
